Gene lists read by software from the paper's tables and supplementary files (Rummagene). Names were converted to human gene symbols, whatever the organism studied; row order is not kept.

Genes (7): ACOX1, FAS, G6PC1, GOT1, PCK2, SCD, UGP2
Column: 1471-2091-11-38.nxml--Gene
Caption: described previously [22]. The primers for the genes of interest are shown in table **1**  Primers used for analysis of gene expression by real time quantitative RT-PCRACOX1CPT-1aSCD1FASAngptl4UGP2G6PasePEPCKGOT1Arbp

Paper: PMC2955586
